Paper: PMC12685797
Source: Rummagene, which extracts columns of genes from supplementary tables. Genes are given as human symbols even where the study used another organism, and not in the table's order.

Column: fimmu-16-1652444.nxml-Table_1-Exposure; fimmu-16-1652444.nxml-Table_4-Exposure; fimmu-16-1652444.nxml-Table_5-Gene; fimmu-16-1652444.nxml-Table_5-Exposure; fimmu-16-1652444.nxml-Table_6-Exposure; and 2 more
Genes (6): PSAT1 NFE2L2 SLC2A1 DLD SDHB SQSTM1

Column: Table1.docx-0-MRRGs
Genes (18): PDHB PDK1 PSAT1 PFKP SOAT1 UCP2 PGAM1 TKT FOXK1 FASN SUCLG2 GOT2 HK2 GFPT1 PPARGC1A PYCR2 SLC16A3 GAPDH

Column: Table1.docx-0-MRRGs_1
Genes (18): GLS PDCD1 LDHA MIMS2 PFKL CARM1 ENO1 BCKDHA UAP1 SQSTM1 RPIA HK1 BCAT2 PDHX MTOR ACLY STK11 PDK4

Column: Table1.docx-0-MRRGs_2
Genes (18): GART SLC16A1 GPI MDH1 PPAT SDHB IDH2 SLC7A5 HIF1A PAICS PSPH SLC1A5 ALDOB IDH1 HMGCR GOT1 SLC16A4 PGM3

Column: Table1.docx-0-MRRGs_3
Genes (17): KRAS HK3 DLD FOXK2 PRKAA1 MYC TP53 ME1 SHMT2 TALDO1 SLC2A1 GLS2 SLC43A1 GLUD1 LDLR DLST PGD

Column: Table1.docx-0-MRRGs_4
Genes (17): RPE TUG1 GPT PKM GATA3 TGFB1 GNPNAT1 BRAF CS NFE2L2 KPNA2 PYCR1 DLAT IDH3A MDH2 ACO2 FH
